Source: Rummagene, which extracts columns of genes from supplementary tables. Genes are given as human symbols even where the study used another organism, and not in the table's order.

Genes (9): WTAP LAMP1 BECN1 ATG5 BNIP3 ATG7 METTL3 METTL14 ALKBH5
Column: 12865_2025_784_MOESM1_ESM.docx-0-Name

Paper: PMC12750897
